Source: Rummagene, which extracts columns of genes from supplementary tables. Genes are given as human symbols even where the study used another organism, and not in the table's order.

Genes (23): ABCG2, BCAS3, BICC1, CUX2, GCKR, HNF4A, HNF4G, IGF1R, LRP2, MLXIPL, MUC1, NFAT5, NRXN2, PDZK1, PNPLA3, SBF2, SESN2, SHLD2, SLC17A1, SLC2A9, TM4SF4, USP34, ZNF318
Column: DataSheet_1.docx-2-Table_S3_Characteristic_of_36_UA-related_SNPs_and_their_associations_with_UA_and_BMI_in_published_GWAS_3
Caption: BMI-associated SNPs were included as the candidate IVs in the forward MR analysis ( **Table S1**)  Click here for additional data file

Paper: PMC8850312
